Gene lists read by software from the paper's tables and supplementary files (Rummagene). Names were converted to human gene symbols, whatever the organism studied; row order is not kept.

Genes (28): PAXX LSM7 DDX49 MXD3 POLRMT SAC3D1 NUDT1 MCRIP2 POLD1 TEDC1 BOLA2B TRIR LAMTOR4 RFXANK PSMG3 SNRPD2 SPAG5 CEMP1 BUD31 FANCG RPLP2 NUP85 SPC24 NDUFAF8 GADD45GIP1 DDX56 TSEN54 LIG1
Column: jitc-14-1-s003.pdf-1-CHTF18

Genes (29): NMRAL1 AURKAIP1 INTS1 MAP2K2 BRICD5 AURKB ZNHIT1 MIIP COMTD1 DROSHA GFER EEF1D FANCA E2F1 TEDC2 RAD54L H2AX LAGE3 TYK2 WDR13 RNF31 ARL6IP4 NKX6-2 RPL28 FAM174C WDR46 SIGIRR IRF3 CDC20
Column: jitc-14-1-s003.pdf-1-TK1

Genes (26): ATP5ME MRPS34 NCAPH2 PAM16 SLC4A2 MAP1S QTRT1 SART1 CPSF1 PET100 HRAS ELOB MICALL2 DYNC2I2 SULT1A3 NAT14 ABCB6 STUB1 TACC3 SNRPA SUPV3L1 NAA10 POLR2I RPS19 POLE LTO1
Column: jitc-14-1-s003.pdf-1-AC005606_15

Genes (28): TMEM160 REX1BD C6orf136 CDC34 SKIC2 NDUFB11 LRRC45 ABHD16B RPP21 NDUFB7 NUP214 PNPLA6 CDCA3 PSMB3 TRAIP EDF1 DNAJC7 NME3 ZBTB48 GP1BB TUBGCP2 SFXN4 ZNF317 EIF3C RBM6 PPP1R35 CCDC85B PRR14
Column: jitc-14-1-s003.pdf-1-RP11-178L8_8

Genes (20): ATP5F1D RPL35 ASPSCR1 UQCC3 MRPL23 CDC45 FAM50A CDK5RAP3 CEP131 ADISSP DPP7 COX6B1 PTTG1 SYMPK ROMO1 METTL26 ITPA CSKMT BCL7C MRPL38
Column: jitc-14-1-s003.pdf-1-RP11-671J11_5

Paper: PMC12863350
